Paper: PMC6332600
Source: Rummagene, which extracts columns of genes from supplementary tables. Genes are given as human symbols even where the study used another organism, and not in the table's order.

Column: 12885_2018_5243_MOESM2_ESM.docx-0-Gene_Symbol
Caption: p-value < 0.05 and average expression change > 1.5-fold between parental and RR sublines, **2**  Table S1. The top 100 up-regulated genes associated with radioresistance in HNC cells. Table S2. The top 50 down-regulated genes associated with radioresistance in HNC cells. Table S3. Correlative expressions of the 7 molecules in HNC patients receiving radiotherapy. (DOCX 42 kb)
Genes (99): AHNAK2, BHLHE40, BICD2, BLMH, BMAL1, BNIP3L, BTD, BZW1, CARS1, CAST, CCDC47, CCDC92, CD55, CDH11, CEBPG, CEMIP, CITED2, CLCN3, CLK1, CLN5, CLU, CPD, CTSV, CYP1A1, DBN1, DDIT4, DNAJB9, DUSP4, ENO2, ERP44, EXT1, FAM162A, FKBP9, FLNB, FOSL2, FST, FZD10, GEM, GJA1, GLG1, GLIPR1, GPRC5A, HMOX1, IDH2, IGF1R, IGF2BP3, IL6, IRF6, IRS2, ITGA6, ITGB1, ITGB4, JARID2, KCNK1, KDM3A, KDM5B, KLF6, KRT6A, LAMA3, LAMC2, LAMP2, LBH, LOX, LSR, MARCHF6, MARCKSL1, MMP12, MYH9, MYL9, NDRG1, NFIL3, NT5E, P4HA1, P4HA2, PDIA5, PLEC, PLOD2, PODXL, PRSS8, PTPRR, RGS2, RRAD, SARAF, SERINC3, SERPINB2, SGK1, SLC1A1, SLC27A3, SLC2A1, SLC2A3, SLC9A6, STC2, TCFL5, TGFB1I1, TMEM260, TRIB1, TSC22D1, TTC17, VEGFA

Column: 12885_2018_5243_MOESM2_ESM.docx-1-Gene_Symbol
Genes (49): ACD, AGFG1, ARFRP1, ARHGDIA, ASF1A, ATP5PF, BRIX1, CCT8, DCLRE1A, DCPS, DDAH1, DLAT, DROSHA, FAR2, FGF4, GCH1, GYG1, HMGN1, HNRNPD, HOXD10, IDH3A, INTS13, KRAS, LRRC40, MBNL1, MED28, MPHOSPH9, MRPL39, MRPS30, MTX2, NFIB, NPRL3, OLFM4, PAK6, PLAU, PPP4R4, PRKRA, RANGRF, RFC5, SEC13, SMC3, SNX1, SUCLA2, TBL1XR1, TNFAIP2, TRAFD1, UBE2J1, USP16, ZC3H15

Column: 12885_2018_5243_MOESM2_ESM.docx-2-Gene
Genes (6): IL6, ITGA6, ITGB1, ITGB4, LAMA3, LAMC2

Column: 12885_2018_Article_5243.nxml--Gene
Caption: each gene expression and patient survival status using the TCGA cohort (HNC, n = **2**)  Prognostic significance of the 16 selected genes in the HNC patientsIGF1RVEGFALAMC2ITGA6ITGB1ITGB4LAMA3IL6DDIT4JARID2SLC2A1ENO2FZD10MYL9FLNBSGK1
Genes (16): DDIT4, ENO2, FLNB, FZD10, IGF1R, IL6, ITGA6, ITGB1, ITGB4, JARID2, LAMA3, LAMC2, MYL9, SGK1, SLC2A1, VEGFA
